Paper: PMC12879916
Source: Rummagene, which extracts columns of genes from supplementary tables. Genes are given as human symbols even where the study used another organism, and not in the table's order.

Column: jf5c12762_si_001.pdf-3-Gene_Names
Genes (11): MIEN1 SELENBP1 SELENOF SELENOI SELENOK SELENOM SELENON SELENOO SELENOS SELENOW SEPSECS

Column: jf5c12762_si_001.pdf-6-Selenoprotein
Genes (11): MIEN1 SELENBP1 SELENOF SELENOI SELENOM SELENON SELENOO SELENOP SELENOS SELENOT SELENOW
